Paper: PMC4974760
Source: Rummagene, which extracts columns of genes from supplementary tables. Genes are given as human symbols even where the study used another organism, and not in the table's order.

Column: 12879_2016_1736_MOESM1_ESM.docx-0-variable_2
Genes (6): IL10, CRP, IL2, IL6, IL4, ESR1
